Gene lists read by software from the paper's tables and supplementary files (Rummagene). Names were converted to human gene symbols, whatever the organism studied; row order is not kept.

Genes (2181): AADAT, AAK1, ABCA12, ABCA7, ABCB1, ABCB11, ABCB4, ABCB6, ABCC1, ABCC3, ABCC4, ABCC5, ABCC6, ABCG2, ABHD3, ABI1, ABITRAM, ABLIM3, ACIN1, ACKR3, ACOT13, ACOT9, ACTN1, ACTR10, ACTR6, ADA, ADAM10, ADAM12, ADAM22, ADAM28, ADAM33, ADAMTS1, ADAMTS2, ADAMTSL4, ADAP1, ADCK5, ADD1, ADD2, ADD3, ADGRB2, ADGRD1, ADGRG2, ADGRG7, ADGRL2, ADH1A, ADH1B, ADH1C, ADH7, ADK, ADORA1, ADRA1B, ADRM1, ADSS2, AFAP1L2, AFDN, AFG1L, AGER, AGRN, AHNAK, AHNAK2, AIFM2, AKAP10, AKAP11, AKAP12, AKR1B10, AKR1B15, ALDH3A1, ALK, ALOX15B, ALOXE3, ALPG, ALPI, ALPP, AMACR, AMDHD1, AMER1, AMER2, AMIGO2, AMOT, AMOTL1, AMOTL2, AMPH, ANK2, ANK3, ANKEF1, ANKFN1, ANKIB1, ANKLE2, ANKRA2, ANKRD13A, ANKRD35, ANKRD42, ANKRD45, ANKS1B, ANO1, ANO10, ANO2, ANO6, ANPEP, ANXA1, ANXA13, ANXA2, ANXA3, AOPEP, AP2M1, APBB1, APBB1IP, APC, APLP1, APMAP, APOC3, APOD, APOLD1, APPL1, AQP1, AQP10, AQP3, AQP4, AQP5, ARAP1, ARHGAP17, ARHGAP18, ARHGAP19, ARHGAP21, ARHGAP22, ARHGAP23, ARHGAP24, ARHGAP28, ARHGAP29, ARHGAP33, ARHGAP36, ARHGAP40, ARHGAP45, ARHGAP9, ARHGDIG, ARHGEF1, ARHGEF11, ARHGEF12, ARHGEF15, ARHGEF26, ARHGEF28, ARHGEF40, ARHGEF5, ARID2, ARID4A, ARID5B, ARK2C, ARL13A, ARL15, ARL4C, ARMC12, ARMCX5, ARMH4, ARPC1A, ARPC5, ARRB2, ARRDC4, ARVCF, ASAP1, ASB5, ASGR1, ASGR2, ASH2L, ASIC1, ASPM, ASPSCR1, ATG13, ATG3, ATG7, ATIC, ATOX1, ATP10D, ATP12A, ATP13A3, ATP13A5, ATP1B3, ATP23, ATP2B1, ATP2B4, ATP2C2, ATP4B, ATP6V0A2, ATP6V1H, ATP8A2, ATP8B1, ATP8B2, ATXN10, ATXN3, ATXN7L3, AVEN, AVPI1, AXIN2, AXL, B2M, B3GALT2, BACE1, BAIAP2, BAIAP2L1, BANK1, BASP1, BBOF1, BCAR1, BCAR3, BCL2L12, BCL6B, BCORL1, BCR, BDKRB2, BEND6, BFSP1, BFSP2, BICD2, BIN2, BLNK, BLVRB, BMPR2, BMX, BOC, BORCS5, BRK1, BRPF1, BRSK1, BSDC1, BTBD18, BTK, BTN2A1, BTRC, BZW2, C10orf90, C11orf42, C11orf52, C12orf76, C14orf93, C17orf58, C18orf21, C19orf33, C19orf38, C1QBP, C1orf116, C1orf35, C1orf54, C1orf74, C20orf173, C2CD2L, C2orf72, C3orf38, C8orf33, C9orf153, CA14, CA9, CABLES2, CACNA1E, CACNA1I, CADM1, CALCR, CALCRL, CALD1, CALHM4, CALML5, CALN1, CAMK2A, CAMK2B, CAMK2D, CAMK2G, CAP2, CAPS, CASKIN2, CASP4, CAST, CAV3, CAVIN1, CAVIN2, CAVIN3, CAVIN4, CBY2, CC2D1A, CCBE1, CCDC107, CCDC112, CCDC124, CCDC136, CCDC15, CCDC154, CCDC170, CCDC24, CCDC28A, CCDC59, CCDC62, CCDC66, CCDC69, CCDC8, CCDC83, CCDC85C, CCDC93, CCDC97, CCKAR, CCNT2, CCNYL1, CCR2, CCR3, CCR4, CCT3, CD109, CD163, CD164L2, CD180, CD2, CD200R1, CD226, CD248, CD274, CD2AP, CD300A, CD300LB, CD33, CD34, CD37, CD38, CD3E, CD3G, CD4, CD40LG, CD44, CD46, CD47, CD48, CD79B, CD81, CD84, CD86, CD8A, CD8B, CD9, CD93, CD99L2, CDAN1, CDC42EP1, CDC42EP3, CDC42EP4, CDC42SE1, CDCA4, CDH1, CDH10, CDH13, CDH15, CDH17, CDH2, CDH26, CDH3, CDH4, CDH5, CDH6, CDH8, CDIPT, CDK16, CDK5, CDK5RAP2, CDK7, CDRT15, CDV3, CEACAM5, CEACAM7, CEBPE, CELSR1, CEMIP2, CEP15, CEP295, CEP55, CEP57L1, CEP89, CERCAM, CFAP141, CFAP157, CFAP206, CFAP251, CFAP299, CFAP418, CFAP58, CFAP65, CFB, CFL2, CFLAR, CGN, CGNL1, CHCHD7, CHIC2, CHMP2A, CHRM3, CHRNA1, CHRNA2, CHRNA3, CHRNA5, CHRNB4, CHRND, CIAO3, CIB1, CIB3, CIP2A, CKAP5, CLCA2, CLCA4, CLCN5, CLCN6, CLDN11, CLDN18, CLDN2, CLDN23, CLDN3, CLDN4, CLDN7, CLDN9, CLEC2A, CLEC4F, CLEC5A, CLIC2, CLIC4, CLIC5, CLMB, CLTB, CLUL1, CLXN, CMKLR2, CMTM4, CMTM7, CMTR2, CMYA5, CNGA1, CNGA4, CNKSR2, CNNM1, CNNM4, CNOT12, CNP, CNR1, COBL, COBLL1, COG3, COL16A1, COL17A1, COL4A5, COL5A3, COL6A2, COLEC12, COLQ, COMMD4, COMTD1, COPRS, COQ7, CORIN, CORO1B, CORO2A, CORO2B, COX6B2, CPEB3, CPNE9, CPPED1, CPZ, CRB3, CRCP, CREB5, CRHR2, CRIP1, CRIP2, CRK, CRLF3, CROCC, CRTC1, CRYAB, CRYBG3, CRYL1, CSDE1, CSF1, CSF1R, CSMD3, CSPG4, CST6, CTNNA1, CTNNB1, CTNND1, CTNND2, CTSF, CTSV, CTTN, CTXN1, CUEDC1, CUTA, CWH43, CX3CL1, CX3CR1, CXADR, CXCR2, CYB5D2, CYBC1, CYBRD1, CYFIP2, CYP20A1, CYP24A1, CYP2C18, CYP2C8, CYP2C9, CYTH2, CYTH4, DAAM1, DAB2, DAG1, DAGLB, DAW1, DBN1, DBNL, DCAF13, DCAF16, DCBLD2, DCHS1, DCHS2, DCP2, DCT, DCTN6, DCUN1D2, DDAH1, DDB2, DDI2, DDIAS, DDIT4L, DDR1, DDR2, DDX4, DDX60L, DENND10, DENND6B, DFFA, DGKG, DGKH, DHDDS, DHRS7B, DIAPH1, DIAPH3, DIO2, DIRAS1, DIS3L, DLG1, DLG2, DLG5, DLGAP3, DLL1, DLL3, DMWD, DNAAF1, DNAAF4, DNAH17, DNAJA4, DNAJB13, DNAJB4, DNAJC18, DNAJC5, DNAJC6, DNAJC9, DOC2A, DOCK4, DOK3, DONSON, DPEP1, DPH1, DPPA5, DPY19L4, DPYSL2, DRC4, DRC8, DRD1, DRD4, DRP2, DSC2, DSC3, DSEL, DSG2, DSP, DTNA, DUS1L, DUSP15, DXO, DYSF, ECSCR, EDA2R, EDNRA, EDNRB, EEF1AKMT1, EEF2, EFCAB11, EFCAB7, EFHC2, EFNB1, EFR3A, EFR3B, EGFR, EHBP1, EHBP1L1, EHD1, EHD2, EHD3, EHD4, EIF2B2, EIF5A, EIF5AL1, EIF5B, ELAPOR1, ELFN1, ELMO3, ELN, ELOC, EMP3, ENAH, ENC1, ENG, ENKD1, ENO1, ENO2, ENO3, ENOX1, ENOX2, EPB41, EPB41L1, EPB41L2, EPB41L3, EPB41L4A, EPB41L4B, EPB41L5, EPCAM, EPHA2, EPHA3, EPHB1, EPHB2, EPN1, EPOR, EQTN, ERAP1, ERBB2, ERBB3, ERBIN, ERC1, ERCC4, ERMN, ERVFRD-1, ESAM, ESCO2, ESYT2, ETNK1, ETS2, EVA1A, EVI2B, EXOC1, EXOC3L1, EXOC7, EZR, F11R, F2RL1, F2RL3, FAAP20, FABP2, FABP3, FABP5, FAIM, FAM13A, FAM161B, FAM163B, FAM171A1, FAM186A, FAM193A, FAM194C, FAM209A, FAM222A, FAM47E, FAM47E-STBD1, FANCG, FAS, FASN, FAT3, FBLIM1, FBLN2, FBLN5, FBLN7, FBP2, FBRSL1, FBXL2, FBXO16, FBXO38, FBXO41, FBXW11, FCAR, FCGBP, FCGR1A, FCGR2A, FCHSD2, FFAR1, FFAR4, FGD1, FGD5, FGFR2, FGR, FHIT, FHL1, FIBCD1, FIGN, FILIP1, FILIP1L, FKBP2, FLACC1, FLAD1, FLCN, FLNA, FLNB, FLNC, FLOT1, FLOT2, FLRT3, FLT1, FLT4, FLVCR1, FMN2, FMNL2, FMNL3, FNBP1, FOXA2, FOXN3, FRMD3, FRMD7, FRMD8, FRS2, FSCN1, FSD1L, FTCD, FUT2, FXYD3, FYB1, FYN, FZD1, FZD2, FZD4, FZD6, GAB1, GAB2, GABRA1, GABRA2, GABRA3, GABRA5, GABRG1, GAD1, GADL1, GAGE1, GAGE10, GAGE12B, GAGE12C, GAGE12D, GAGE12E, GAGE12F, GAGE12G, GAGE12H, GAGE12J, GAGE13, GAGE2A, GALNT10, GALNT12, GALR1, GAP43, GAPDH, GAPT, GAPVD1, GAS2, GAS2L1, GAS7, GBP4, GCA, GCC1, GCLM, GDE1, GFI1B, GFOD1, GFRA3, GFRAL, GHR, GID8, GINM1, GIPC1, GJA1, GJB3, GJB4, GJB6, GJB7, GJC1, GJC2, GLDN, GLO1, GLP2R, GLRX, GLUL, GMIP, GNAI2, GNAQ, GNAS, GNB1, GNB2, GNB3, GNB4, GNG2, GP6, GP9, GPATCH1, GPBP1, GPBP1L1, GPC1, GPC3, GPC4, GPI, GPR142, GPR148, GPR156, GPR157, GPR160, GPR173, GPR174, GPR20, GPR27, GPR37L1, GPR50, GPR63, GPRC5A, GPRIN1, GPRIN2, GPX8, GRAMD1A, GRAMD1B, GRAMD1C, GRAP2, GRB7, GRID2IP, GRIK1, GRIK5, GRK3, GRK4, GRK5, GRPR, GSDMA, GTF2F1, GTSE1, GUCA1A, GYPA, GYPC, HAPLN3, HARBI1, HAS1, HAUS7, HCAR2, HCAR3, HCFC2, HCK, HCLS1, HCST, HEG1, HELB, HELZ, HENMT1, HERC2, HERPUD1, HFE, HIF3A, HINT1, HIP1R, HLA-A, HLA-DPB1, HMGCS1, HMOX1, HOMER3, HOXC5, HOXD4, HPS3, HRH1, HS6ST3, HSFX1, HSFX2, HSH2D, HSPB1, HSPG2, HTR1B, HTR7, HTRA1, HUNK, HYCC1, HYCC2, HYDIN, HYI, HYLS1, ICAM1, ICAM2, ICOS, ICOSLG, IFFO2, IFIT5, IFITM1, IFITM2, IFITM5, IFNGR1, IFRD1, IFT52, IGFL2, IGFLR1, IGSF11, IGSF23, IGSF9B, IKZF5, IL10RA, IL12RB1, IL12RB2, IL13, IL13RA2, IL16, IL17RB, IL1R1, IL21R, IL33R, IL36G, IL4R, IL6ST, IL7R, ILDR2, ILK, INPP5A, INSR, INTS12, IP6K2, IPCEF1, IQGAP1, IQGAP2, IRAG2, IREB2, IRF2, IRS1, ISLR, ITGA2B, ITGA3, ITGA4, ITGA7, ITGA8, ITGA9, ITGB1, ITGB2, ITGB3, ITGB4, ITGB5, ITGB6, ITGB7, ITGB8, ITK, ITM2A, ITPKA, ITPRID2, ITSN1, ITSN2, IYD, JAG1, JAK2, JAK3, JAM2, JAML, JCAD, JMJD4, JPT2, JUP, KANK1, KANK3, KANSL2, KARS1, KATNB1, KATNIP, KCNAB1, KCNB2, KCNE3, KCNG4, KCNH8, KCNJ15, KCNJ3, KCNK13, KCNK17, KCNK6, KCNK7, KCNK9, KCNN2, KCNN4, KCNQ1, KCNS3, KCNU1, KCNV1, KDF1, KEL, KIAA1958, KIF12, KIF17, KIF19, KIF21A, KIF21B, KIF26A, KIF26B, KISS1R, KIT, KLC1, KLC2, KLF9, KLHDC7B, KLHL41, KLHL6, KLHL7, KLK7, KLRC1, KLRC2, KLRF1, KLRK1, KMT2D, KNDC1, KNSTRN, KNTC1, KPLCE, KPTN, KRABD5, KRT75, KRT77, KRTAP25-1, L1CAM, LAIR1, LAMA4, LAMC1, LAMTOR1, LAPTM4A, LASP1, LAT, LAT2, LAX1, LCP1, LCTL, LDB2, LDLRAD3, LENG1, LGALS3, LGALS4, LGALS8, LGR6, LHFPL2, LHX6, LILRA6, LILRB3, LIMA1, LINGO1, LIPI, LIPJ, LMCD1, LMOD2, LMTK2, LMTK3, LNX1, LNX2, LOC102723996, LONRF1, LONRF3, LOXHD1, LPAR1, LPAR3, LPAR4, LPIN1, LPIN2, LRCH2, LRFN2, LRP11, LRP12, LRRC15, LRRC26, LRRC34, LRRC45, LRRC69, LRRC7, LRRC9, LRRFIP2, LRRIQ3, LSMEM2, LSR, LST1, LTB4R2, LUZP2, LY6K, LY9, LYN, LYPD1, LYSET, LYST, LZTS1, LZTS2, MACF1, MADD, MAGI1, MAGI3, MAMDC2, MAP1S, MAP2, MAP2K1, MAP2K4, MAP2K7, MAP3K12, MAP3K21, MAP3K6, MAP3K7, MAP4, MAP4K1, MAP4K5, MAP6, MAPK15, MAPK8IP1, MAPK9, MAPT, MARCHF10, MARCHF7, MARCKS, MARK2, MARVELD2, MAS1L, MAT2B, MATCAP2, MBP, MC5R, MCAM, MCEMP1, MCMBP, MCTS1, MCTS2, MDGA1, ME1, MEIOC, MEPCE, MERTK, MET, METAP1, METAP2, METTL15, METTL25, METTL9, MFAP3L, MFSD1, MFSD2A, MGAT4C, MIB1, MICAL2, MICAL3, MICALL1, MICB, MIEN1, MIGA2, MIMS2, MISP, MKLN1, MKRN3, MLF2, MLKL, MLNR, MLST8, MMACHC, MMP10, MMP15, MMP24, MMP25, MNMIP1, MOAP1, MPHOSPH8, MPHOSPH9, MPI, MPIG6B, MPL, MPP1, MPP7, MPZL1, MPZL2, MR1, MRGPRF, MRNIP, MRPL42, MRPL44, MRPL46, MRPL58, MRPS18B, MS4A1, MS4A12, MS4A14, MS4A15, MSN, MSRA, MTCP1, MTFR1L, MTHFR, MTM1, MTPN, MTSS1, MUC1, MUC20, MUC3A, MVD, MYH11, MYH9, MYL4, MYLK, MYO10, MYO1B, MYO1C, MYO1E, MYO1G, MYO3A, MYO5B, MYO9A, MYOF, N4BP2, NAA35, NAB1, NAIF1, NAMPT, NAP1L2, NAPG, NCAM1, NCAM2, NCK1, NCKAP1L, NCKAP5, NCKIPSD, NCOA1, NCS1, NDC1, NECTIN2, NECTIN3, NECTIN4, NEDD9, NEO1, NEU1, NEXN, NF2, NFAM1, NFE2L2, NFKBID, NGEF, NGFR, NHERF1, NHERF2, NHS, NHSL2, NHSL3, NIBAN1, NIBAN2, NID2, NINJ2, NKTR, NKX2-8, NLGN1, NLGN3, NLK, NLRX1, NMB, NMBR, NME1, NME2, NMT1, NMT2, NMUR2, NOS1, NOTCH2, NOXRED1, NPAP1, NPFFR2, NPL, NPNT, NPR1, NPTN, NPTXR, NR2C1, NRAS, NRCAM, NRP2, NRSN1, NRXN1, NSD1, NSFL1C, NT5C1B, NT5C1B-RDH14, NT5E, NTNG1, NTRK2, NTSR1, NUDCD3, NUDT16L1, NUDT9, NUMB, NUP35, NUS1, OAS3, OBSCN, OCA2, OCLN, OCM, OCM2, ODC1, ODR4, OGT, OLFM4, OLIG2, OLR1, OPHN1, OPRK1, OR10P1, OR13C2, OR13C5, OR13C9, OR2C3, OR6B2, OR6B3, OR6C6, OR8S1, OSBPL10, OSBPL6, OSBPL7, OSCAR, OSCP1, OSGEP, OSR2, OTOP2, OTULIN, OXGR1, P3H3, PACSIN2, PACSIN3, PAFAH1B2, PAG1, PAIP1, PAK1, PAK4, PALLD, PALM, PALM2AKAP2, PALM3, PALMD, PALS1, PANX1, PANX2, PAQR8, PARD3, PARD3B, PARD6A, PARD6G, PARP6, PATJ, PAWR, PCBD2, PCDH1, PCDH17, PCDH7, PCDHA1, PCDHA11, PCDHA12, PCDHA4, PCDHA5, PCDHB1, PCDHB11, PCDHB12, PCDHB16, PCDHB4, PCDHB5, PCDHGA1, PCDHGA10, PCDHGA11, PCDHGA12, PCDHGA2, PCDHGA3, PCDHGA4, PCDHGA5, PCDHGA6, PCDHGA7, PCDHGA8, PCDHGA9, PCDHGB1, PCDHGB2, PCDHGB3, PCDHGB4, PCDHGB5, PCDHGB6, PCDHGB7, PCDHGC3, PCDHGC4, PCDHGC5, PCLO, PCMTD1, PDAP1, PDCD7, PDE3A, PDE4A, PDE4D, PDE9A, PDGFC, PDGFRA, PDHX, PDLIM1, PDLIM5, PDPN, PDZD2, PDZD8, PEAR1, PEBP1, PECAM1, PFDN1, PGAP3, PGCKA1, PGLYRP2, PGLYRP4, PGRMC2, PHACTR1, PHACTR2, PHACTR4, PHF20L1, PHGDH, PHLDB1, PHLDB2, PHLDB3, PHOSPHO1, PHPT1, PI3, PI4K2A, PI4KA, PIEZO2, PIGB, PIGN, PIGW, PIGX, PIK3AP1, PIK3CG, PIK3R6, PIP4K2A, PIP4K2C, PIP5K1A, PIRT, PITPNM3, PKD2L1, PKD2L2, PKN1, PKN2, PKP1, PKP2, PKP3, PKP4, PLA2G4D, PLAA, PLAAT5, PLAUR, PLCB1, PLCB2, PLCD3, PLCD4, PLEKHA4, PLEKHA6, PLEKHA7, PLEKHG3, PLEKHG4, PLEKHG6, PLEKHH2, PLEKHO2, PLIN4, PLPP1, PLPP2, PLPPR5, PLS3, PLSCR1, PLVAP, PLXNA3, PLXNA4, PNCK, PNISR, PODXL, POLE, POPDC1, POU2F3, PPEF1, PPFIBP1, PPIP5K1, PPL, PPM1A, PPM1F, PPP1CA, PPP1CB, PPP1R12B, PPP1R16A, PPP1R16B, PPP1R18, PPP1R27, PPP1R9A, PPP2R1B, PPP3R1, PPP3R2, PPP4C, PPP6R3, PPTC7, PRAME, PRC1, PRDX6, PRIMA1, PRKCA, PRKCE, PRKCH, PRKCZ, PRKD1, PROM2, PROSER2, PRR15, PRR32, PRR7, PRRC2A, PRRG1, PRRT2, PRRT3, PRRT4, PRTG, PRX, PSCA, PSD, PSD2, PSEN1, PSMC5, PSMC6, PSMD9, PSTPIP1, PSTPIP2, PTAFR, PTCH2, PTCHD4, PTK2B, PTK6, PTPN12, PTPN22, PTPN4, PTPRB, PTPRCAP, PTPRG, PTPRK, PTPRM, PTPRR, PTPRS, PTX3, PURG, PVALB, PVR, PXDC1, PXK, PYGL, PYGO2, PYM1, RAB13, RAB23, RAB25, RAB26, RAB27B, RAB3B, RAB3GAP2, RAB41, RAB43, RAB8A, RABEPK, RAD51C, RAD52, RAET1G, RAET1L, RAF1, RAI2, RALA, RALGAPA2, RAMP3, RAPGEF2, RAPH1, RAPSN, RASA4, RASA4B, RASAL1, RASAL2, RASAL3, RASD1, RASD2, RASGRP1, RASGRP2, RASGRP4, RASSF2, RASSF3, RASSF4, RC3H1, RCCD1, RCSD1, RD3L, RDX, RECK, RELL1, REPS1, RET, RFLNB, RFPL1, RFPL2, RFPL3, RFTN2, RGP1, RGR, RGS10, RGS14, RGS19, RGS3, RGS7BP, RGS9BP, RHCE, RHD, RHEX, RHOA, RHOBTB2, RHOJ, RHOXF2, RHOXF2B, RIC8A, RIC8B, RIF1, RIGI, RILPL1, RIMBP3, RIMBP3B, RIMBP3C, RIMS2, RIOK2, RIOK3, RIPK1, RND1, RNF114, RNF145, RNF146, RNF149, RNF166, RNF39, ROBO1, ROBO2, ROBO3, ROBO4, ROM1, RP2, RPE, RPEL1, RPGRIP1L, RPIA, RPL36A, RPL36A-HNRNPH2, RPL36AL, RPSA, RPUSD1, RRAD, RRP12, RRP7A, RSBN1L, RSKR, RSPH3, RTL3, RTL4, RTN4R, RTN4RL1, RUMY1, RUMY2, RUMY3, RUMY4, RYR2, S100A13, S100A14, S100A16, S100A2, S100A3, S100A6, S100A9, SAMD4A, SAMHD1, SAMSN1, SAPCD1, SASH3, SC5D, SCAMP1, SCAMP4, SCEL, SCHIP1, SCIN, SCN1A, SCN5A, SCN7A, SCN8A, SCN9A, SCNN1D, SCNN1G, SCRIB, SCUBE3, SDC2, SDC4, SDE2, SDHB, SEC16B, SEMA3C, SEMA3D, SEMA4B, SEMA4F, SEMA6C, SEMA6D, SEPTIN2, SEPTIN3, SEPTIN7, SERINC2, SERINC5, SERPINB3, SFSWAP, SGCE, SH3BGR, SHANK1, SHANK2, SHANK3, SHARPIN, SHISA6, SHKBP1, SHROOM2, SHTN1, SIGLEC10, SIGLEC14, SIGLEC6, SIGLEC7, SIN3B, SIPA1, SIPA1L1, SIPA1L3, SKAP1, SLAMF6, SLC10A5, SLC12A2, SLC13A3, SLC13A5, SLC14A1, SLC16A1, SLC16A10, SLC16A2, SLC16A3, SLC16A7, SLC16A9, SLC17A5, SLC19A1, SLC19A3, SLC1A5, SLC1A6, SLC22A16, SLC23A3, SLC24A2, SLC24A4, SLC26A9, SLC27A1, SLC28A1, SLC2A1, SLC2A11, SLC2A12, SLC2A14, SLC2A2, SLC2A3, SLC2A5, SLC30A1, SLC31A2, SLC34A1, SLC34A2, SLC35F5, SLC35G2, SLC36A4, SLC38A2, SLC38A5, SLC38A6, SLC38A7, SLC39A10, SLC39A14, SLC39A2, SLC39A6, SLC3A2, SLC40A1, SLC41A3, SLC43A1, SLC43A3, SLC44A2, SLC45A4, SLC46A1, SLC46A3, SLC4A1AP, SLC4A2, SLC4A7, SLC4A8, SLC4A9, SLC5A12, SLC5A3, SLC5A6, SLC5A7, SLC6A6, SLC7A14, SLC7A2, SLC7A5, SLC7A6, SLC8A1, SLC9A1, SLC9A2, SLC9A3, SLC9A4, SLC9A5, SLC9B2, SLC9C2, SLCO1A2, SLCO1B1, SLCO1B3, SLCO4A1, SLCO4C1, SLCO5A1, SLIT1, SLIT3, SLITRK6, SLK, SLX4, SMAGP, SMAP1, SMCO3, SMG9, SMOC1, SMPD2, SMPX, SNAP23, SNAP25, SNRK, SNTB2, SNTG2, SNX15, SNX32, SNX7, SNX9, SOCS3, SOCS5, SOD1, SORBS1, SORCS1, SORT1, SOX11, SPAG16, SPANXN4, SPART, SPATA12, SPATA31F1, SPATC1L, SPG11, SPHK1, SPINK13, SPINT1, SPINT2, SPMAP2L, SPN, SPPL2B, SPPL3, SPRED3, SPRYD3, SPTBN2, SRC, SRCIN1, SRD5A3, SRPK1, SRPRB, SRRM3, SSH1, SSH3, SSTR5, SSX2IP, ST8SIA5, STAB1, STAC, STAMBP, STAMBPL1, STARD4, STAT2, STEAP4, STIL, STIP1, STK10, STK16, STK17A, STK17B, STOM, STOML2, STOML3, STX18, STX4, STXBP4, STYK1, SUCLG1, SUCLG2, SUGT1, SUMF2, SUPT6H, SUSD2, SVIL, SWAP70, SYCP2, SYK, SYMPK, SYNC, SYNGR3, SYNPO, SYNPO2L, SYPL2, SYT4, SYTL2, SYVN1, TACC2, TACR2, TACSTD2, TAFAZZIN, TAS2R10, TASP1, TBC1D10A, TBC1D2, TBC1D24, TBC1D30, TBC1D9B, TBXA2R, TCAF1, TCAF2, TCHP, TCIM, TDG, TDO2, TDP1, TEC, TEDC2, TEK, TEKT3, TEKTIP1, TENT4B, TERB1, TES, TEX14, TEX9, TGFBR1, TGFBR2, TGM1, TGM2, THBS1, THBS2, THY1, TIAM1, TICAM1, TIGD7, TIMD4, TJP1, TJP2, TJP3, TLN1, TLR4, TM2D2, TM4SF20, TM4SF4, TM4SF5, TMC5, TMCO5A, TMED8, TMEM101, TMEM107, TMEM108, TMEM121B, TMEM139, TMEM141, TMEM164, TMEM176B, TMEM183A, TMEM186, TMEM218, TMEM222, TMEM229A, TMEM245, TMEM254, TMEM258, TMEM266, TMEM268, TMEM50A, TMEM52, TMEM63B, TMPRSS15, TMPRSS2, TMTC2, TNFRSF10D, TNFRSF11A, TNFRSF12A, TNFRSF21, TNFRSF25, TNFRSF8, TNFRSF9, TNFSF13B, TNK1, TNK2, TNNI2, TOGARAM2, TOM1, TOR2A, TP53BP2, TPD52L1, TPRN, TRAF7, TRAIP, TRAPPC13, TRAPPC14, TRAT1, TRDN, TREML1, TREML4, TRIB1, TRIM16, TRIM38, TRIM4, TRIM44, TRIM54, TRIM71, TRIML2, TRIP6, TRMT1, TRMT10B, TRMT13, TRMT6, TRO, TRPM1, TRPM4, TRPM7, TRPV2, TRPV3, TSG101, TSGA13, TSHZ3, TSLIG1, TSPAN15, TSPAN16, TSPAN6, TSPO2, TSR2, TSSK4, TTC17, TTC7B, TTLL12, TTLL5, TTYH1, TULP3, TWF2, TXNDC11, TXNIP, TYROBP, TYW3, UAP1, UBA3, UBA52, UBAC1, UBALD1, UBAP1, UBE2A, UBE2B, UBE2C, UBE2D1, UBE2D2, UBE2D3, UBE2D4, UBE2K, UBE2QL1, UBE2S, UBE3C, UBQLN2, UBR2, UBTD1, UCP3, ULBP1, ULBP2, UNC5A, UNC79, UQCC1, UQCC6, USP14, USP2, USP20, USP21, USP4, USP53, UTP20, UTRN, VAMP5, VAMP8, VANGL1, VASP, VCAM1, VCPIP1, VIL1, VMA22, VPS13B, VPS36, VPS50, VPS8, VSIG4, VTCN1, VWA5B1, VWA7, WAS, WASF2, WBP4, WDFY3, WDPCP, WDR1, WDR12, WDR13, WDR53, WDR6, WIPF1, WWP1, XAGE2, XAGE3, XIAP, XIRP1, XIRP2, XPC, XPNPEP2, XPO6, XRN1, XYLT1, YAP1, YBX1, YES1, YIPF1, YIPF4, YOD1, YTHDC1, ZBED3, ZBTB33, ZDHHC2, ZDHHC20, ZDHHC22, ZDHHC5, ZFP41, ZFP90, ZFYVE28, ZGPAT, ZMYND10, ZNF10, ZNF18, ZNF185, ZNF2, ZNF20, ZNF227, ZNF229, ZNF236, ZNF276, ZNF277, ZNF337, ZNF366, ZNF397, ZNF407, ZNF469, ZNF474, ZNF497, ZNF503, ZNF510, ZNF536, ZNF571, ZNF598, ZNF599, ZNF646, ZNF655, ZNF688, ZNF706, ZNF717, ZNF783, ZNF79, ZNF839, ZNG1A, ZNG1B, ZNG1C, ZNG1E, ZNG1F, ZSCAN22, ZSCAN29, ZSWIM1, ZSWIM8, ZYX
Column: MSB-19-e11127-s004.xlsx-PM_HPA-Ensembl
Caption: surprise, the majority (76%; 1,437 proteins, including EGFR; see the complete list in Dataset **EV2**)  Dataset EV2  Click here for additional data file

Paper: PMC10090951 (part 2 of 3)
